Paper: PMC9917074
Source: Rummagene, which extracts columns of genes from supplementary tables. Genes are given as human symbols even where the study used another organism, and not in the table's order.

Column: ijms-24-02520.nxml--Gene
Caption: 4444965, Waltham, MA, USA, 0.5 μL of forward primer, 0.5 μL of reverse primer (**Table 1**)  Primers and universal probe library (UPL) probes used in qPCR experimentsACTBCHOPERN1HPRTIRAK2XBP1 spliced form
Genes (5): ACTB, DDIT3, ERN1, HPRT1, IRAK2
